Paper: PMC9035872 (part 4 of 4)
Gene lists read by software from the paper's tables and supplementary files (Rummagene). Names were converted to human gene symbols, whatever the organism studied; row order is not kept.

Column: DataSheet_4.xlsx-GSE108010-GPL16686-sig-DEG-Gene_symbol
Caption: filtering criteria revealed a total of 127 upregulated and 59 downregulated significant DEGs ( **Supplementary Data Sheet 4**)  Click here for additional data file
Genes (1025): AADACL2, AADACL3, ABCA6, ABCA8, ABCA9, ABHD12B, ABHD5, ABHD6, ABI3BP, ABITRAM, ABL2, ACAA2, ACER1, ACO1, ACOT9, ACOX2, ACP3, ACSBG1, ACSL1, ACSL4, ACSM3, ACSM6, ACVR2A, ADAM10, ADAM12, ADAM19, ADAM9, ADAMTS2, ADGRL3, ADH1B, ADH1C, ADK, ADM, ADTRP, AFAP1L2, AGRN, AIF1, AIM2, AJAP1, AKIP1, AKIRIN2, AKR1B15, ALDH1A1, ALDH2, ALDH3A2, ALG2, ALOX15B, AMD1, ANG, ANGPTL1, ANK2, ANKRD35, ANLN, ANTXR2, ANXA1, ANXA3, AOX1, AP2B1, APOBEC3G, APOD, APOL2, APOL6, AQP5, AR, AREG, ARHGDIA, ARHGEF26, ARL4D, ARL5B, ARPC1B, ARSF, ASAP2, ASPM, ATP13A2, ATP13A3, ATP2A2, ATP6V0A4, ATP6V1B1, ATP6V1C1, ATP6V1C2, AWAT1, AWAT2, AZGP1, B4GALT1, B4GALT5, BAIAP2L1, BAK1, BASP1, BBOX1, BCAM, BLMH, BMAL2, BMP2, BNC1, BNIP3, BNIPL, BOC, BPGM, BPIFC, BST2, BUB1, BUB3, BZW1, C19orf33, C1QC, C1orf74, C3, C5orf46, C7, CA6, CACNB4, CALB2, CALHM5, CALU, CANT1, CAP1, CAPN2, CAPN3, CAPNS1, CAPNS2, CARD18, CARD6, CARHSP1, CAT, CBLB, CCDC80, CCL4L2, CCL5, CCM2, CCN4, CCN5, CCNA2, CCNB1, CCNB2, CCND2, CD14, CD24, CD274, CD34, CD36, CD38, CD3D, CD47, CD53, CD68, CD80, CDC20, CDC25B, CDC6, CDCA8, CDCP1, CDH3, CDK1, CDK6, CDKN3, CDON, CEACAM6, CELSR1, CEMIP, CENPE, CENPF, CENPN, CEP55, CFD, CGAS, CHI3L1, CHP2, CHPT1, CHRDL1, CHST11, CHST15, CIB1, CIDEA, CILP, CKAP2, CKAP2L, CKS2, CLCA2, CLDN1, CLDN8, CLEC2A, CLEC3B, CLEC7A, CLMB, CLU, CMA1, CMIP, CMPK2, CNDP2, CNTFR, COL14A1, COL17A1, COL4A1, COL4A2, COL5A1, COLGALT1, COMP, CORIN, CORO2A, CORO6, COTL1, CPA6, CRAT, CRISP3, CSNK1E, CST6, CTLA4, CTPS1, CTSC, CTSL, CUX1, CXCL10, CXCL11, CXCL12, CXCL13, CXCL16, CXCL8, CXCL9, CXCR4, CYB5A, CYB5R4, CYBB, CYBRD1, CYP1B1, CYP24A1, CYP27A1, CYP4B1, CYP4F8, CYRIB, DACH1, DAPL1, DCBLD1, DCLK1, DCN, DCT, DDIT4, DDX60, DDX60L, DEFB103A, DEFB4B, DEGS1, DGAT2, DGAT2L6, DHCR24, DHCR7, DHRS7, DKK2, DLGAP5, DLL1, DMKN, DOCK5, DOLPP1, DPT, DRAM1, DSC1, DSC2, DSG2, DSG3, DTX3L, DUSP6, DUSP7, DYSF, E2F4, EAF2, ECM2, ECT2, EDNRA, EDNRB, EFNB1, EFTUD2, EGR3, EHBP1L1, EHD4, EIF2AK2, EIF4EBP1, ELAPOR1, ELF4, ELL, ELMOD1, ELOC, ELOVL3, ELOVL4, EMP2, ENO1, ENTPD7, EOGT, EPAS1, EPC1, EPGN, EPHA2, EPHB6, EPSTI1, ERO1A, ERP44, ERRFI1, ETHE1, ETS1, EXPH5, EXT1, F11R, F3, FA2H, FABP7, FADS1, FADS2, FAM171B, FAM180A, FANCI, FAR2, FASN, FAT2, FAXDC2, FBLIM1, FBLN1, FBLN5, FBXW7, FCER1G, FCHSD2, FERMT1, FETUB, FGF11, FGFBP1, FGFR2, FIBIN, FITM2, FJX1, FLG, FLG2, FLNA, FLRT3, FMNL2, FMNL3, FNDC1, FNDC3B, FOSL1, FOXC1, FOXE1, FOXM1, FOXN2, FRY, FRZB, FSCN1, FUCA2, FUOM, FZD7, GABRP, GAL, GALNT2, GALNT6, GAN, GAS7, GATA3, GATA6, GATM, GBP1, GBP3, GBP5, GBP6, GFRA1, GGT6, GINS2, GJB2, GJB6, GLDC, GLDN, GLIPR1, GLO1, GNA15, GNPNAT1, GPC3, GPCPD1, GPD1, GPLD1, GPRC5A, GREM1, GRN, GSDMC, GSDME, GSTA3, GSTM5, GSTO1, GUCY1A1, GXYLT2, GYS1, GZMA, H2AC13, H2AC15, H2AC19, H2AX, H2BC12, H2BC13, H2BC14, H2BC3, H3C10, H3C11, H3C15, H3C8, H4C12, H4C13, HAO2, HAPLN3, HAS3, HBEGF, HCCS, HDAC1, HEG1, HEPHL1, HERC6, HGS, HIF1A, HIVEP2, HK2, HLA-A, HLA-B, HLA-C, HLF, HMGCS2, HMMR, HOPX, HS3ST6, HSD11B1, HSD17B13, HSP90B1, HSPA5, HSPB6, HSPH1, HYOU1, ICAM1, ICOS, ID1, ID4, IDE, IDO1, IFI16, IFI30, IFI35, IFI44, IFI44L, IFI6, IFIH1, IFIT3, IFIT5, IFITM1, IFNGR1, IGF2BP2, IGF2R, IGFBP2, IGFBP3, IGFBP5, IGFBP6, IGFL1, IGFL4, IGH, IGSF6, IKBIP, IL12RB2, IL1A, IL1B, IL1RAP, IL20RA, IL24, IL2RA, IL34, IL36A, IL37, IL4R, IL6R, IL7R, INHBA, IRAK1, IRF1, IRF6, IRX3, IRX6, ISG15, ISM1, ISOC1, ITGA2, ITGA3, ITGA5, ITGA6, ITGAL, ITGB1, ITGB4, ITGB6, ITGBL1, ITM2A, ITPR3, JAG1, JAM2, JCHAIN, JPT1, JUN, JUNB, KCTD5, KDM7A, KIF11, KIF13A, KIF14, KIF18A, KIF20A, KIF23, KIRREL1, KIT, KLF7, KLK1, KLRC3, KNL1, KPLCE, KPNA2, KRT1, KRT10, KRT14, KRT15, KRT16, KRT17, KRT2, KRT23, KRT25, KRT31, KRT6A, KRT6B, KRT6C, KRT71, KRT77, KRT79, KRTAP11-1, KRTAP19-5, KRTAP5-2, KRTAP9-4, KYNU, LAMA2, LAMA3, LAMB1, LAMB3, LAMB4, LAMC2, LAMP5, LASP1, LCE1A, LCE1B, LCE1C, LCE1F, LCE2A, LCE2B, LCE2C, LCE2D, LCE5A, LCE6A, LCN2, LCP2, LDLR, LGALS3BP, LGALS7B, LGR5, LIFR, LIMA1, LIMK1, LIPG, LIPH, LIPK, LIPM, LIPN, LLPH, LMNB2, LONRF1, LOXL2, LPAR3, LPCAT1, LPGAT1, LRIG1, LRP4, LRRC59, LTBP1, LUM, LY6G6C, LY96, LYN, LYPD1, MALT1, MAP3K20, MAP3K5, MAPRE1, MARK1, MARK3, MC5R, MCL1, MCM8, MCU, MDFI, MEAK7, MELK, MEOX2, MET, MFAP2, MFAP3L, MFAP4, MGP, MIMS1, MITF, MKI67, MLANA, MMP1, MMP10, MMP12, MMP14, MMP3, MMP9, MOB3B, MOGAT1, MOGAT2, MPZL2, MRGBP, MS4A1, MSMB, MSN, MT2A, MUC15, MUCL1, MVP, MX1, MXD1, MYBL2, MYD88, MYH11, MYH9, MYO1B, MYO1G, MYO9B, NABP1, NAMPT, NAV1, NCAPG, NCAPH, NCS1, NDC80, NDRG1, NEFL, NEGR1, NETO2, NFIB, NFIC, NFIX, NIBAN2, NID1, NIFK, NIP7, NKG7, NLRP10, NMI, NNAT, NOLC1, NOP53, NPLOC4, NQO1, NRAS, NRG1, NRIP1, NRP2, NSMF, NTRK2, NUAK2, NUSAP1, NXN, OAS2, OAS3, OASL, OCIAD2, ODC1, ODF2L, OGN, OMD, OR5P3, OSMR, P2RY4, P3H2, P4HA1, PAIP2B, PAMR1, PANX1, PAQR5, PARP12, PARP14, PARP9, PATL1, PBK, PCDH7, PCED1B, PCSK2, PDCD1LG2, PDE6A, PDIA4, PDK4, PDLIM1, PDPN, PDZK1, PECR, PFDN2, PFN2, PHGDH, PHTF2, PI15, PI16, PI3, PI4K2A, PIK3C2G, PIK3CD, PIM2, PITPNC1, PKM, PLA2G2A, PLAU, PLAUR, PLD2, PLEK2, PLEKHA2, PLIN2, PLK1, PLLP, PLOD1, PLOD2, PLPP1, PLPP3, PLSCR1, PLXNA1, PM20D1, PMEL, PML, PMM2, PNP, PNPLA5, PODN, POF1B, PON3, POU2F3, PPARD, PPARG, PPARGC1A, PPIB, PPIF, PPIL1, PPP1R18, PPP2R2C, PPP4R1, PRC1, PRDM4, PRELP, PRF1, PRKCQ, PRNP, PRPF4, PRPS1, PRR11, PRXL2C, PSAPL1, PSMA2, PSMA4, PSMB10, PSMB2, PSORS1C2, PTBP3, PTGDS, PTGER3, PTGFRN, PTGIS, PTGS2, PTHLH, PTP4A1, PTPN1, PXDN, PXMP4, PXN, PYGL, QPCT, RAB22A, RAB31, RAB8B, RALA, RAP2B, RAPGEF1, RB1, RC3H2, RDH12, RECK, RERG, RESF1, RFLNB, RGS1, RHCG, RHOD, RIGI, RND3, RNF114, RNF145, RNF19B, RNF213, RNF26, RNPS1, RORA, ROS1, RP2, RRM2, RSAD2, RTKN2, S100A12, S100A7, S100A7A, S100A8, S100A9, SACK1A, SACK1H, SAMD9, SAMD9L, SASS6, SAT1, SCEL, SCNN1B, SCRN1, SCUBE2, SEC14L6, SEL1L3, SELENBP1, SEMA3D, SEMA4B, SERINC2, SERPINA12, SERPINB1, SERPINB12, SERPINB9, SERPINE1, SERPINH1, SESN2, SFN, SFRP2, SGIP1, SGK2, SGPP1, SGPP2, SH3BGRL2, SH3PXD2A, SHC1, SKA1, SKA3, SKIL, SKP2, SLAMF7, SLC15A1, SLC16A1, SLC16A10, SLC16A14, SLC16A3, SLC20A1, SLC24A5, SLC25A28, SLC25A32, SLC2A1, SLC30A7, SLC35D2, SLC38A1, SLC38A5, SLC46A2, SLC47A1, SLC7A1, SLC7A11, SLC7A2, SLC7A5, SLC7A8, SLC9A1, SLCO4C1, SLFN5, SLIT2, SLIT3, SLPI, SMC2, SMC4, SMOC2, SNAI2, SNED1, SOCS1, SOCS3, SOD3, SORD, SOSTDC1, SOX15, SPIN1, SPINK6, SPP1, SPRR1B, SPRR2F, SPRR3, SPRR4, SPRY1, SPTSSB, SQOR, SRGN, SRPX, SSH1, SSH2, ST8SIA4, STAC2, STARD4, STAT1, STAT4, STC1, STEAP4, STIL, STK17A, STMN2, STON2, STRIP2, SULF1, SULF2, SUSD2, SVEP1, SYNPO2, TAF13, TAF1D, TAF2, TAP1, TAP2, TAPBP, TARS1, TBC1D2, TDO2, TECRL, TENM2, TES, TF, TFAP2B, TFG, TGFB1, TGFBI, TGFBR1, TGFBR3, TGM2, TGM5, THEM5, THEMIS2, THRSP, TICRR, TIMP4, TK1, TM4SF19, TM7SF2, TMEM14A, TMEM171, TMEM45A, TMEM47, TMEM91, TMPRSS11D, TMSB10, TMT1A, TNC, TNFAIP1, TNFAIP3, TNFAIP6, TNFRSF12A, TNFRSF19, TNFRSF21, TNS4, TNXB, TOP1, TOP2A, TOR1A, TOR4A, TPD52L2, TPM4, TPMT, TPX2, TRAM2, TREM1, TREM2, TRIB1, TRIM38, TRIP13, TSC22D2, TSPAN1, TTK, TUBB6, TWF1, TXN, TXNDC12, TXNDC17, TYR, TYROBP, TYRP1, UAP1, UBA6, UBE2G1, UBE2L6, UBE2Q2, UBLCP1, UBQLN2, UGCG, UGDH, UPP1, UTP4, VAV2, VEGFC, VGLL3, WARS1, WDR44, WNT16, WNT5A, WSB1, XAF1, XDH, XPO6, XPR1, XRCC4, YARS1, YEATS2, YKT6, YWHAG, ZBTB16, ZBTB7C, ZC3HAV1, ZFP36, ZG16B, ZMPSTE24, ZNF121, ZNF185, ZNF426, ZNFX1, ZNRD2

Column: DataSheet_4.xlsx-UP_Meta_Analysis-Upregulated_Genes
Caption: filtering criteria revealed a total of 127 upregulated and 59 downregulated significant DEGs ( **Supplementary Data Sheet 4**)  Click here for additional data file
Genes (124): AIM2, AKR1B10, ANXA1, ASPM, BMAL2, BST2, CARHSP1, CCNA2, CCNB1, CD24, CDC20, CDC25B, CDH3, CDK1, CDKN2A, CDKN3, CEACAM6, CENPE, CEP55, CKS2, CLCA2, COL4A1, CXCL1, CXCL10, CXCL11, CXCL13, CXCL8, CXCL9, DEFB103A, DEFB4A, DSC2, DSG3, ECT2, FABP5, FLRT3, GALNT6, GBP1, GJB2, GJB6, HIF1A, HSPH1, ID1, IFI44, IFI6, IGFL1, IL1A, IL36G, ISG15, ITGA6, KIF11, KIF14, KIF20A, KIF23, KPNA2, KRT16, KRT24, KRT6C, KYNU, LAMC2, LCN2, LYN, MELK, MMP1, MMP10, MMP12, MMP3, MMP9, MPZL2, MX1, MYO1B, NDC80, NETO2, NRIP1, NUSAP1, OAS2, ODC1, PBK, PDPN, PI3, PITX1, PLAU, PLAUR, PLOD2, PLSCR1, PNP, PRKDC, PTHLH, RHCG, RRM2, RSAD2, S100A12, S100A7, S100A7A, S100A8, S100A9, SAMD9, SAT1, SERPINB1, SERPINB13, SERPINB3, SERPINB4, SERPINE1, SLC2A1, SLC7A5, SLPI, SMC4, SPINK6, SPP1, SPRR1B, SPRR2A, SPRR2B, SPRR2F, SPRR3, SRGN, STAT1, TCN1, TDO2, TMPRSS11D, TNC, TOP2A, TPX2, UBA6, UPP1, YWHAZ

Column: DataSheet_4.xlsx-Down_Meta_Analysis-Downregulated_Genes
Caption: filtering criteria revealed a total of 127 upregulated and 59 downregulated significant DEGs ( **Supplementary Data Sheet 4**)  Click here for additional data file
Genes (56): ABHD6, ACSL1, ACSM6, ADAMTS2, ADH1C, ALDH1A1, ALDH3B2, BCAM, CACNB4, CAT, CD34, CD36, CD44, CRISP3, DACH1, DGKA, DSG1, EGR3, EXPH5, FBXW7, FETUB, KLF4, LAMA2, LSM5, MOGAT2, MSRB2, MYOF, NFIC, NFYB, NLRP10, NRP2, NXN, OR5P3, PAIP2B, PCDH7, PGF, PPARG, PPFIBP1, PRKAR1B, QPCT, ROPN1B, RORA, ROS1, SEMA3D, SERINC3, SKIC3, SLC7A8, SLCO1A2, SNED1, SSTR2, SYNE2, TMEM70, TNXB, TSPAN1, TXNIP, ZBTB7C

Column: DataSheet_4.xlsx-Shared_meta_vs_current_study-Unnamed_1
Caption: filtering criteria revealed a total of 127 upregulated and 59 downregulated significant DEGs ( **Supplementary Data Sheet 4**)  Click here for additional data file
Genes (27): CD24, CDKN2A, COL4A1, CXCL10, CXCL11, CXCL13, CXCL8, DSC2, HIF1A, IL1A, ITGA6, LAMC2, MMP1, MMP10, MMP12, MMP3, MMP9, PDPN, PLAU, PLAUR, SERPINE1, SLC2A1, SLPI, SPP1, SRGN, STAT1, TNC

Column: DataSheet_4.xlsx-Shared_meta_vs_current_study-Unnamed_3
Caption: filtering criteria revealed a total of 127 upregulated and 59 downregulated significant DEGs ( **Supplementary Data Sheet 4**)  Click here for additional data file
Genes (6): CD34, CD36, CD44, RORA, SRGN, TNXB
